Paper: PMC10087516 (part 1 of 2)
Gene lists read by software from the paper's tables and supplementary files (Rummagene). Names were converted to human gene symbols, whatever the organism studied; row order is not kept.

Column: ALL-78-522-s002.xlsx-E1-Differential_expression_in_AS_FS_vs_NS; ALL-78-522-s002.xlsx-E2-Differential_expression_in_AS_vs_FS_subjects; ALL-78-522-s002.xlsx-E3-Differential_expression_in_AS_vs_NS; ALL-78-522-s002.xlsx-E4-Differential_expression_in_FS_vs_NS
Caption: <0.05 and log2 (foldchange) greater than 1 or less than −1) (Figure 1A, Table **E1**)  Tables E1–E4  Click here for additional data file
Genes (1586): CHID1, C6orf47, TMEM120A, HLA-DMB, LENG9, SRD5A1, SLC16A3, GTF3C1, PPL, ERI1, TMEM250, CDK1, MGAT1, CNTLN, ANKRD65, FOXO4, ADARB2, CCDC85C, IL20RA, PLAUR, ATG7, MYEF2, C18orf54, KNSTRN, PCID2, COMT, RAB40C, KRT13, HSPA1B, HR, CAMSAP1, PPIE, THEM4, MAP2K2, TMEM131L, GBP1, CENPN, ZBTB14, SLC15A4, WDPCP, LAT2, CCNE2, NDRG1, ZBED5, CENPK, CLDN4, FOXO3, HRK, PHYHD1, ASGR2, TRIP6, THEM6, MAP4K4, BRIP1, ATF7IP2, FBXO2, UBAC1, STAC3, MIXL1, MCM10, TIMM8A, LRR1, EFS, SNX22, TJP3, ZNF761, ABLIM2, ZFP64, UTP14A, PDGFD, RIN1, TRPM4, AAMP, NEIL1, ITGB3BP, TRNT1, FNDC10, KBTBD8, HMOX1, MGST1, TYMP, RAB39B, POLG2, CUZD1, LHFPL2, UBE2C, KLHL21, MMP14, PCNA, PRMT2IP, KIF23, ENDOU, ECI1, NEK2, EPHX3, ZFP36, PLEKHM2, NUAK2, AGFG2, CALML3, SLC4A8, PXK, ZNF629, ASPG, IP6K1, CEP57, POLR3G, LRPAP1, CEBPD, DNASE1, ALDH3B1, TCF19, PLCB3, MACROD1, POU2F3, CD151, ANKRD26, MUC20, RPAP3, PWWP2A, PPARD, SACK1H, RAB25, TP53I11, AMZ2, TIFA, GJC1, ZNF738, KATNAL1, ANKRD49, NR3C2, ITPK1, TBXAS1, ZSWIM4, IQCE, CENPI, ADRB2, HNRNPA1L2, ARHGEF37, NOP58, EMILIN2, RAB40B, HMCES, MYH14, MTSS2, STAG3, PRDM15, KIN, SWAP70, EFCAB5, LMNA, RNFT2, IFIT3, MAP7D1, SOX21, APOLD1, RAD21, FOS, GLTP, AURKB, ATG4D, CNOT12, FBP1, STAT3, PCYT2, CFAP251, FAM81A, ARL11, CRYBG2, DACT2, FOXK2, DUSP1, FBXO43, VRK1, SPC24, AURKA, ALDH3B2, KCNN3, CITED2, PPP1CC, SEC14L1, SRSF10, BLVRB, GTF2H2C, CCNA2, TYMS, LIG4, RAD51B, STMN1, GNA13, MGAT4B, NHERF1, MTRF1, ZNF385A, MELK, HCAR3, E2F2, TRAFD1, CMSS1, KIF18A, MDFI, TBC1D1, KIAA1586, TIPIN, OIP5, SLC2A5, PTK2, TMEM51, FAM184A, PLEKHG3, PLEKHH3, PPP1R13B, CELSR1, ESRP2, MAPK13, LMNB1, RAB3D, UHRF2, KDELR1, ERBB2, ACTN4, TCTA, RPRD1B, OR2I1, NCAPG2, CAPZA1, TTLL12, SCIMP, STAT1, PLEKHN1, AHNAK2, DNAJB12, DLG3, CLPTM1, GTSE1, COXFA4L2, SDK1, YIF1B, ZNF382, BICDL2, PCLAF, ZKSCAN5, KLHL42, MAP3K6, TPX2, UBN1, NUDT8, HMGB1, KCTD5, CNFN, ISOC2, ZNF43, SS18L2, PPP1R15A, IFIH1, ANP32B, LBR, RBBP8, PHF10, SIK1, IDH1, MROH6, CALHM2, CASP2, CEBPZOS, LSM6, LYNX1, NTN1, CUEDC1, CNKSR1, KIF13B, TOP2A, HMMR, STAP1, ESCO2, CHAC2, LAMB3, BSPRY, TNIP1, MAB21L4, NEIL3, MED7, MAPKAPK3, CDCA7, SERP2, MYO1C, GPR157, TMEM134, TINCR, IL1B, ATL1, SLBP, NGDN, KIF20A, CASKIN2, NUGGC, SLFN13, WNT5B, DDRGK1, ACOX3, KIF4A, TRIM29, PER1, CISD3, TMCO4, COPS5, RNF223, SHB, MMS22L, TBC1D8, LSM8, QTMAN, RBM48, PHTF2, CELSR2, RPS6KB2, HNRNPA1, CXCL3, YBX3, KRT6C, CSRNP1, DOK4, POP1, SLC20A1, GTF2IRD1, C1QC, EYA3, TRAF7, PPIH, PTPN18, ATG12, OGDH, PSEN2, CCDC117, MRFAP1L2, PLEKHM1, ZNF732, TAF1D, TSPAN6, FRMPD3, TEC, C1QB, TBX1, UCK2, EYA4, SERPINA9, ARHGAP11A, SRSF1, EPM2A, RMI2, NECTIN2, RHBDF1, BCAS1, SLC43A2, ZNF75A, MSLN, FANCI, SCNN1B, CDIPT, CD38, NEMP1, LYPD3, CLTB, C1orf210, FNTA, CDCA3, CLIC4, AICDA, FERRY3, CDCA2, ADAP1, FDXR, FKBP8, MXD1, GNA15, NUP37, TYROBP, ATP6AP1, LMTK3, SPHK1, AFF2, CYP4F22, PYCARD, PLXNA1, TDG, ARL4D, CES2, PCP4L1, ASF1B, EPHB3, GKAP1, CCDC88A, G6PD, CYFIP1, CASZ1, C2orf68, SGO2, INPP5B, CFAP58, MAD2L1, MT1X, LZTS2, PLK4, SUFU, EBF1, EID2, HK1, PRKD3, C2orf42, SP6, TFCP2L1, DEAF1, SMARCC1, RBMX, TDRKH, CHEK1, SGTA, KHDC1, JMJD8, PIP5K1C, MALT1, LDOC1, TERF2, TTK, RUFY4, ETV4, WDR54, CXCL2, CDC42EP5, PLCD3, CCNB2, CA8, TERT, MANEAL, B3GALT5, RABGGTA, NUSAP1, CENPE, SERINC2, DONSON, ZNF324, YIPF3, SPRED2, OVOL1, RARA, SOX15, HES1, PLD3, SERPINA1, VSIG10L, RSAD2, BTBD2, SREBF1, EDARADD, KLHL14, SLC43A1, PLXNB2, SKA2, KRT76, HERC4, DDIT4, RFC4, ZNF195, MMD, TMEM125, JUP, TGIF1, NUF2, IGSF9, GPC1, RASD1, BDH1, HDAC11, AP1S2, MTA3, ZNF408, AGBL3, SLC35C1, SYTL2, LMO2, SUGCT, BTBD6, EPS8L2, DEFB1, MAP10, POT1, HTR3A, MAST2, DBF4, TEX30, RHOD, DPYD, HNRNPA2B1, SBNO2, BASP1, BRCA1, REPS2, PLD2, MEF2C, PSMA8, OLR1, NR1D1, TMEM79, GPR108, LENG1, FFAR2, CBLC, PCGF6, SASS6, PIP4K2A, WIPI2, CEBPA, CEP135, GNB2, DNAJC5, WNT10A, SPTSSB, CD22, CDC42EP4, SGO1, EIF4G1, TOM1, FANCA, SESN2, CXCL11, CAMK2B, BTD, ORC6, ZNF710, PACSIN3, MTHFD2L, SLC1A5, IER5, S1PR2, IFI27, RRM2B, TBC1D25, TENT5B, ARHGAP1, MBD4, PARP1, TRMT10A, YIPF2, CLSPN, H2AZ2, CRCT1, ODC1, BOK, ZNRF3, ZNF467, SNRPA1, ZNF85, ZNG1B, TMEM184A, BCAR3, CYP4B1, IQSEC2, TBC1D2, LRFN3, DNMT3B, MTMR12, PRPSAP2, RAB36, APOM, CKS2, CCDC69, VPS37B, DNA2, MFN2, PRKCSH, SCLT1, MDK, PEX14, ARHGEF26, DMTN, PKP1, CXCL9, MAK16, EME1, JAG1, RTKN2, SDF4, KLHL6, HDAC5, TGM1, DEF8, CYP3A5, FRA10AC1, TOLLIP, DNASE1L2, PINK1, FAM216A, SYT17, RBBP4, KRT78, XKR6, UBE2J1, RRAD, CAPN5, GAA, CENPL, CDC7, NAP1L2, GRINA, RNF208, PSMC3IP, APOBEC3H, LPP, STUB1, BUB1B, RPH3AL, ADAM15, MCOLN1, CPAP, F12, NUP88, PC, TBX6, BUB1, CLDN7, NOP56, ADAMTSL4, CENPA, ATP1A1, RBM17, RASGRP3, HELLS, LRP10, E2F8, ZNF827, GAS6, ZPBP2, MUC4, USP12, LMAN2, RAD51AP1, HAUS1, RHOQ, BAHCC1, MND1, SLC27A4, SRGAP2C, MVK, LYRM1, LAMA5, EAF2, GIPC1, CHPF, WEE1, FGFR3, GRB7, HJURP, ARHGEF5, CCDC120, SLC8B1, NPFFR1, NSRP1, SKA1, PRPF38A, PITX1, USP49, GEN1, GSN, TMEM54, SFN, VSIR, PRSS8, TSLIG1, SNCG, SNRPD1, FBXL19, FAM3C, OSBPL2, CBFB, CAPN1, UBP1, COL6A2, RAPGEFL1, TP53INP2, ZKSCAN7, RAD51C, YAF2, OSBP2, PPP1R3D, TRIOBP, CENPF, SLC9A1, MCTP2, GALNT12, CDC25A, DHRS3, LLGL2, IQCB1, POR, RBM47, VEZF1, BAIAP2, ARL2, ANKS1A, CHCHD7, TSPYL4, FUT2, SLC7A6, TFDP1, SCRIB, MAPK7, TDP2, PHF6, KRT5, TMC4, NUP43, SLC15A3, CDK2, SLC35B4, TSPAN4, DEPDC1B, CEBPB, PMS2, HS2ST1, S100PBP, PHLDA1, ST14, CALB2, RRM2, SOCS4, SLC4A3, GNPTG, CCL28, NMU, MT2A, SYNGR1, LSS, SEMA3F, ZNF594, ASPM, OBI1, PLEKHF1, RASSF6, ZMYND15, LUC7L3, SMO, REEP6, EXOG, EXOSC2, KCTD7, ASB13, FKBP3, WDHD1, CTTN, CKAP2L, ARHGEF10L, SPDL1, RGS12, UBA2, RLN2, WBP2, EPN3, POLR3K, RCBTB1, RUMY4, LIN9, SCAP, SLC25A10, DYRK1B, TAP1, TMSB15A, UIMC1, BAG3, NUCB1, SLC25A40, TOM1L2, RBBP7, SCAMP2, CXCL10, AR, ZNF219, PROM2, TSPAN17, SLX1B, CCDC122, ARHGAP23, WFS1, ALDH1L1, SKA3, ADAMTSL5, FAM3D, TMPO, SCNN1A, RHBDD2, PEX10, AP5B1, TRIP13, GSTP1, CYP2C18, TLR2, OSGIN1, VSIG2, SPINT2, PPHLN1, ASCC2, ZCCHC7, KCNJ12, IRAK1, NAGS, C15orf40, SDCBP2, RFC3, NOTCH3, MEX3D, SERPINB1, COX15, CTPS2, STARD10, CNOT2, ADA, CITED4, PHLDB3, POLE2, RBBP8NL, PPP1R26, ZGRF1, ZBTB42, TMPRSS13, PALS2, HSPA6, PGAP3, PHLDA3, PERM1, HK2, FBXO33, RUMY3, MARK2, SIRT5, NECTIN1, BCKDK, CXCL5, SORBS3, B3GNT8, RABGAP1L, SYCE2, CYP2E1, SSBP1, MTF2, DOCK6, GCSAM, KNL1, CCDC59, VCPKMT, EFNB1, RDM1, RTN1, EZH2, TCL1A, CCDC138, DCK, NDUFAF7, NINJ1, CIP2A, GOLGA2, FBXO5, DGCR2, SLC49A3, BDKRB2, CDC45, CPTP, AACS, MME, RUSC1, CWC15, APOL1, CDC42EP1, PIAS2, IL34, KIF14, MGLL, HBB, CAMKK1, FAM174A, PPP2R2B, CNP, CTSD, LSR, FOSL2, ARF1, HSPB1, CBX3, SPINT1, TRIM47, HSPA14, KIFC3, ALDOA, TIGD1, DEK, TAF9, ORC1, PDXK, NDUFAF6, PLCD1, SACK1E, VPS51, FTH1, FAM133B, ITPKC, NCAPG, TRIM35, S100A11, PORCN, POU2AF1, EPN2, HASPIN, CBLL1, GEMIN6, SAAL1, MOSPD3, SECTM1, EVPL, GSDMA, TMPRSS2, TMEM63B, MTERF3, CDC42EP2, SRPX2, NPLOC4, UGT8, TRMT44, SLC41A1, MIX23, E2F1, GRN, TSEN34, LSM14A, SRD5A3, SH3GL1, RAD18, ZNF750, NSD2, TNFAIP2, TSPO, CYSRT1, DNAJC10, EMC10, FBXW5, RBP1, PSKH1, MKI67, KCTD15, GSTA1, UCHL1, HACD4, SNX5, MCM6, IER3, MOB1A, CCDC7, LYPLAL1, DEPDC1, ZBED1, JUN, AGPAT3, MARCHF2, RPP30, ROR2, KLF5, STAP2, TTC9, ME2, PSCA, DAB2IP, PGBD5, NLRP4, CLUH, LRRC8A, CPXM1, MIEF2, CAMP, BARX2, REXO5, GINS1, PNRC2, TOE1, PUS10, KCNMB3, PHETA1, ARHGAP19, ZFP62, CST3, HNRNPA3, MAPDA, SGPP1, IQANK1, RNF34, YEATS2, DCAF12, SNX33, PWWP2B, SLC45A4, PPP2R3C, PLA2G4D, PGD, RHBDL2, TMED8, RBM15B, TM7SF2, COX11, FOXN1, ARSD, DAPL1, PKP3, PARPBP, RMND5B, MS4A1, CD80, PEG10, GADD45A, TPD52L1, LOC102724428, TMPRSS4, SLC6A16, MICOS10, MYBL1, VPS37C, WDR45B, SERPINB11, ZNF608, PUSL1, KCNMB4, FAM234A, TLE5, SLC61A1, DNM2, CCAR1, CDC27, ZNF660, DPY19L2, PTTG1, PIF1, RGMA, BAG2, TASOR2, RRAS2, HEMGN, TTC22, PHLDA2, HS3ST1, MID1IP1, PRX, EEF1E1, DSN1, ETAA1, INSYN1, MAP2K5, NOL8, ARHGAP44, CEP152, SYNGR2, BICD1, RNF187, HACL2, MRPS27, BSG, EXOSC7, SOWAHD, AMBRA1, CARD14, DUT, NASP, MRFAP1L1, TENT5A, MLH1, CCR1, TBC1D4, PTPDC1, SUOX, AKAP19, TIMELESS, CHAC1, EIF4EBP1, LRP5, CRIP3, GNA11, ILDR2, QSOX1, SLC9B2, SSB, MLPH, POLQ, REEP4, BLOC1S6, PVALB, SMIM5, CACFD1, ZBTB7B, CLEC2D, AHDC1, SIL1, DUOX1, MSI2, CSTF3, ZFYVE1, GALNT2, DLGAP5, EGR2, DVL1, OR13A1, DUSP7, TMEM238, CARD9, LGALS3BP, MRPS31, OPLAH, ESPN, TMEM126B, GINS4, FLVCR1, PTPN2, ICA1L, EYA2, ATP13A2, CORO2A, CEP78, SLC25A23, TMEM109, SRC, HOMER3, EED, CDV3, ZBTB26, ATP7B, SPNS2, SH2D3A, PBK, PTPRU, GGT6, ARHGEF19, RAB11FIP5, THAP4, RAI1, VAMP1, GCFC2, RIC8B, LY6E, NDC1, SLC2A1, XPO1, MIS12, EPHB4, SPRY2, SQSTM1, H2AZ1, PAK4, RAB1B, TMEM156, FBXW7, IFFO2, SPAG5, ZNF730, PNPT1, DTX2, EEF2KMT, FANCD2, VASN, MPND, GFOD2, RASAL1, GTF2H2, AP3D1, ZCCHC9, NOL3, SMYD3, DHX15, MTERF4, TEAD3, RARG, TRAF3IP2, FCGBP, PM20D2, PCSK9, CRB3, MTFR2, TMEM102, DBP, RUMY2, BIK, STIM2, GPT2, ID1, DHFR, SCARB1, VNN2, CAMSAP3, PPP1R3C, MYO1D, MAP2K3, FZD5, PRR11, DDR1, PCYOX1L, PELI3, ZNF367, ZNF90, UBXN6, TSPYL5, ADCY9, RILP, KLHDC8B, PCBP1, NSL1, TNRC18, RNF222, ZNF93, C17orf75, IGSF21, MAX, ALDH1A3, VWA1, CGGBP1, ZNF682, RFC5, KIF2C, TAF11, FAM111B, FUT6, DEGS2, AIM2, RTL8A, ABR, GPR137C, TRPV4, TST, CMPK2, ACKR4, TMEM263, SLC25A14, CD14, TMEM132A, SMC4, PARD6B, VAT1, XDH, BARD1, CSTB, CXCR2, AGAP3, SNAP23, RFTN1, TRAPPC2, NLRX1, PITPNC1, CALML5, PPP1R13L, KIF18B, SDC1, TLE3, C5orf34, GPATCH4, STX7, RAD17, PARP11, SYBU, ASRGL1, TICAM1, FASTKD3, FSCN1, JUNB, UBR7, CNOT9, GMNN, CENPO, SYT11, YIF1A, P4HB, EXOSC3, RELA, GAS2L1, CHRAC1, GPX1, MSH6, NDC80, IRX3, SSH3, MINDY1, TRIM59, RRBP1, MAGED2, AGRN, ZBTB7A, MUC1, EFR3B, PRICKLE3, TP73, TMEM243, C4orf46, NCK2, XRCC2, BRI3BP, METRNL, HS6ST1, AP2A1, LRFN4, DBN1, FGD6, NLK, FASN, TRIB1, VEZT, SLC4A11, ZC3H12D, PLEKHA2, SPPL3, PEMT, DET1, SLC16A5, BCL6, KIF24, EXO1, DEFB4A, CDC42BPG, RHOV, KEAP1, ATOSB, IDO1, LLGL1, HERC5, BUB3, FEN1, ZNG1F, IRAK2, SPRYD3, RXRA, CTNNBIP1, DUSP5, MINK1, FBXO6, RGS13, CYB561, WDR76, NKX6-3, NHSL1, HLA-DQB1, MAP3K7CL, LLPH, ZSCAN30, EPS8L1, AKAP5, PAICS, CLIC3, BAD, INAVA, IPO5, N4BP1, BACH2, RNGTT, BLM, NGLY1, DUS4L, CARD8, ALDH1A1, HDIP1, ETHE1, HS1BP3, KDF1, CYB5R1, ANP32E, KIF15, PDZK1IP1, CDCA8, PRSS27, RPS6KA4, SERPINF2, CD72, SMIM20, PCDH1, TRA2B, E2F5, ZWINT, SKAP2, HMGN1, CEP55, PEPD, WDR5B, MBOAT7, NHSL3, C10orf88, MRS2, GTF2F1, ODF2, UBE2T, P2RX5, PSIP1, MUL1, GPALPP1, BPNT1, GINS2, NCCRP1, EPS15, EMD, FBXL16, KCNQ5, HMGN2, ZNF22, NUP42, SETDB2, FAM241A, KIFC1, LRATD1, ZER1, NFIC, POLH, TECR, PTPRF, MTHFD2, LOC102724594, EFHD2, SLC6A8, APOL6, KIAA0513, SEMA4B, TLCD4, ADGRG1, PARP3, C12orf75, BCR, DBF4B, NFYB, PDCD4, DDAH2, DYNLT2, KCNJ18, CPLANE2, KIF11, BIRC2, LGALS7, EXOSC8, IRAG2, ARHGEF16, BCL7A, TP53AIP1, NAA60, NAMPT, RUMY1, POLR2D, GATC, PRIMPOL, NOD2, RMP64, RREB1, TRIB2, NR1H2, SNRPF, C1QA, CEP41, ZMAT5, ZNF768, ELL, TSKU, CCNB1, GLCCI1, PAG1, E2F7, PEDS1, CEP170B, EPHA1, NIBAN2, AGTRAP, P4HA2, GPR160, SNRNP48, CKAP4, TOX, TIGD5, PPDPF, KLC3, ANK3, CKAP5, IRF2BPL, TRIP10, HDLBP, TPRG1, TTPAL, FAM76B, OAS3, DHRS11, SLC30A4, PDLIM4, ZC3H8, MAPKAPK2, BNIPL, GRTP1, DOLPP1, GPAA1, ELF3, EPHA2, CD180, S100A16, B3GALT4, NCS1, CLDN3, SLC66A2, PYGB, SPTBN2, WNT4, LGALS3, RPA3, PTK6, ACADS, DSCC1, ZNF544, NEK9, SACK1G, MAPK3, SHCBP1, NCAPD2, LAD1, PPP3CB, ORMDL1, CDC6, CD53, C15orf62, GLUL, MCM8, F3, ZNF185, RAP1B, ZNF254, CTDP1, SLC24A4, ZDHHC12, B4GALT2, PPFIA3, C21orf58, ESRRA, MYEOV, FBXW9, ERCC6L, TBC1D9B, FAM107B, ANKRD9, MSH2, ZFAND4, DARS2, POU4F1, PAOX, NCAPH, ITGB4, SPC25, SSBP2, EVI5L, HMGB2, TPRG1L, SEC61A1, CEP128, AGPAT2, HSPA1A, PCMTD2, PRODH, SULT2B1, RNH1, CDK18, DMC1, OAS2, GLUD2, ABHD4, RAD54L, IL17RC, HAUS8, FZD1, POC5, CDCA5, CXCL8, CPSF3, CADM4, SAMHD1, SLC10A3, MCM3, LOC124903372, CCDC18, RACGAP1, NAPRT, ARHGEF9, GALE, RFXAP, CDKN3, SLC37A1, NONO, MICALL1, SERTAD3

Column: ALL-78-522-s002.xlsx-E1-Unnamed_11; ALL-78-522-s002.xlsx-E3-Unnamed_11; ALL-78-522-s002.xlsx-E4-Unnamed_11
Caption: <0.05 and log2 (foldchange) greater than 1 or less than −1) (Figure 1A, Table **E1**)  Tables E1–E4  Click here for additional data file
Genes (1604): OR13A1, TASOR2, F12, CKAP4, SERINC2, DVL1, C5orf34, NEK9, TYMS, LSS, ATG7, TBC1D2, CHAC1, TSPYL4, ACTN4, NGDN, RGMA, SRSF1, BTD, MEF2B, CFAP58, CDC42BPG, GINS4, SPTBN2, GEN1, FDXR, AKAP19, EZH2, NEMP1, VAT1, MMD, BCAS1, EGR2, PTPRU, HAUS1, KCNN3, NPLOC4, ZNF85, RHBDF1, SYT11, EPS8L2, TINCR, ZNF254, KRT5, RELA, ORC6, DAPL1, DAB2IP, DOLPP1, FLVCR1, TRA2B, CARD9, ALDH1A3, SERTAD3, TNFAIP2, DUSP5, RNGTT, GKAP1, CYP2C18, FGFR3, PDCD4, TTLL12, TMPRSS13, S1PR2, PPP1CC, CENPO, BLM, SDC1, TP53INP2, GTF2H2, HLA-DMB, PRICKLE3, YIF1A, MAP2K2, CDK2, CDC42EP5, RAPGEFL1, C1QB, PGAP3, LMTK3, HK1, CBX3, CLDN3, TLR2, NSL1, PTTG1, DGCR2, LSM14A, ZBTB7A, ELF3, CENPA, PLD3, TRIM35, JUNB, GLTP, PPP1R3D, PINK1, DUSP1, NUDT8, MIEF2, SPC25, ETV4, FZD5, BDH1, HNRNPA2B1, ALDOA, APOBEC3H, VSIG10L, RPL41, MYEF2, ZBTB7B, CUEDC1, MYH14, SYNGR1, GINS2, CCDC85C, NHERF1, RACGAP1, ME2, NCAPD2, ARHGAP11A, HS1BP3, RAD17, PHF10, EPHB4, RUMY2, TIFA, CRCT1, MXD1, MATR3, MYBL1, UBN1, MICOS10, RMND5B, BACH2, MT-CO3, VAMP1, SNRPD1, CALML5, TRPV4, OLR1, B4GALT2, DBP, HCAR3, SLC27A4, RFTN1, IRF2BPL, UBXN6, TMED8, TLE5, EPS15, JUN, SERPINB1, FRMPD3, POU4F1, RASGRP3, HLA-DQB1, FGD6, ARHGAP1, TP53I11, CKAP2L, MRS2, OIP5, CMPK2, FASN, NOMO2, SLC61A1, DMTN, ATG4D, STAG3, DEK, ZNF467, MLH1, BRCA1, PLEKHF1, EPN3, MAPKAPK2, RTN1, KIFC3, CYP3A5, SPINT1, ODC1, EPHX3, LYNX1, MCTP2, IL34, SLC41A1, CMSS1, FBXO2, CRIP3, CLEC2D, SYT17, ARL4D, UBA2, HACL2, SOD2, GRB7, ZCCHC7, GSN, ARHGAP19, IDO1, FRA10AC1, BAG3, PLEKHM1, PERM1, KLHL21, PER1, INPP5B, CCDC138, RBMX, RAB39B, RAB3D, PRX, GLUD2, UBR7, DTX2, WDR54, CAMK2B, NEK2, RBBP8NL, SDCBP2, CASKIN2, TGIF1, GTF2IRD1, GJC1, UBE2J1, TST, FAM216A, EFNB1, SUFU, GAS2L1, KRT76, PC, KNL1, RFC3, HERC5, PPP2R3C, CA8, EFHD2, S100A16, BLOC1S6, RNF208, RAD51C, ANKRD65, PRIMPOL, IRAK2, CXCL3, XKR6, HNRNPA1, PDGFD, CCDC59, VPS37C, TMEM63B, GPATCH4, P2RX5, AGAP3, KIF23, RBM48, CENPL, RABGAP1L, FAM107B, PIAS2, GNA13, CIP2A, STX7, P4HA2, TRAPPC2, PSCA, PLEKHH3, LDOC1, RAB1B, CXCL2, RTL8A, TBC1D25, NR1H2, PLXNB2, RASAL1, MID1IP1, TENT5B, LAMB3, ATOSB, LZTS2, AGTRAP, PTPN2, MAP4K4, GSTA1, GATC, BICDL2, FSCN1, ZNF385A, TRAFD1, ADAP1, CAMSAP1, PPP2R2B, CPAP, PACSIN3, SCAP, ALDH1A1, WDHD1, ALDH3B2, C6orf47, PLEKHG3, MAP3K6, CCDC117, NOTCH3, KIF18B, DDR1, TENT5A, MYO1C, SRD5A1, VASN, IFFO2, LMNA, ELL, ANKRD9, ZNRF3, ZNF768, THEM4, TMC4, SMARCC1, ITGB4, RNF222, C10orf88, TMCO4, G6PD, UGT8, GALNT2, BRIP1, SAAL1, IGSF21, B3GALT4, XPO1, ZNG1F, KHDC1, BCL7A, NEIL1, PPP1R15A, POLE2, HMGN2, UBE2T, TMPRSS4, CFAP251, WEE1, MUC4, SLC15A4, MINDY1, ABHD4, CDC42EP4, AP2A1, MT2A, PRPSAP2, CKS2, CNTLN, SLC25A10, MND1, ZNF195, CD80, PPP1R26, NFYB, UBAC1, APOL1, CBLC, CCDC18, SLBP, NLRX1, GNPTG, MDK, TIGD1, C12orf75, LRATD1, AMBRA1, GINS1, TDP2, TSLIG1, GNA15, SNRPA1, DNAJC5, TRNT1, RBM15B, S100PBP, LY6E, HSPA14, SGO2, TMEM125, SLC35C1, SLC9A1, CDK1, ARL2, TCF19, RHOQ, PUS10, SKA2, PSKH1, CPXM1, ATP13A2, UIMC1, EXOG, AHNAK2, DCAF12, NAA60, BRI3BP, ENDOU, THAP4, POU2AF1, BUB1B, TRIB1, TOP2A, TBX1, TMSB15A, CLTB, SLC20A1, SPRED2, LAT2, TIGD5, PGBD5, ZFP62, ARL11, TRIM47, CSTB, PAOX, CAMKK1, PKP3, COX11, TMEM243, BCKDK, EYA4, C15orf62, NR1D1, E2F2, DEAF1, TRIB2, HS3ST1, OAS2, ZNF185, OSBP2, PDZK1IP1, GSTP1, C1QA, CDC27, EPN2, ZNF544, UTP14A, MT-ND4, TJP3, STAP1, WFS1, TIMM8A, GADD45A, MVK, CCDC120, CXCL10, RNFT2, CXCL8, RHBDL2, TOM1L2, LRPAP1, TAF9, PGD, ZWINT, POLR2D, SMC4, MLPH, SLC15A3, CDCA8, RAD21, PRKD3, STIM2, YAF2, MALT1, DSCC1, ETAA1, RUMY4, CAMP, BNIPL, C18orf54, ARHGAP44, SCAMP2, SIRT5, KLC3, SEMA3F, IQCE, IQANK1, DLGAP5, SP6, EIF4EBP1, PARP1, DNASE1, CDK18, JMJD8, PPARD, EEF1E1, EXOSC2, EXOSC3, BAHCC1, DEFB1, TMEM238, DDIT4, LGALS3BP, KIN, CENPF, LMAN2, AGBL3, CEP41, TOX, MRPS27, RPS6KA4, FBXO6, SMO, ZNF408, MAP10, YIF1B, VPS51, KRT13, CALML3, TSEN34, SLFN13, PPL, FOS, ANKS1A, DHRS11, PYGB, SCARB1, ANKRD26, MAP3K7CL, SLC6A8, TTC22, AGFG2, PKP1, YBX3, BASP1, SULT2B1, TRAF3IP2, FTH1, CCNE2, POLR3K, DDRGK1, MT-ND4L, TDG, ANKRD49, ZNF660, AP5B1, RLN2, FAM3D, RBP1, GSDMA, SNX22, SOWAHD, PNRC2, KCNMB3, SERP2, TAF1D, OAS3, ZNF22, ATP7B, MUL1, SLC2A5, KNSTRN, VNN2, CCDC7, MT-CO2, CHAC2, IPO5, AGPAT2, BOK, EID2, MGAT4B, PHTF2, QTMAN, CGGBP1, MGLL, PNPT1, MMS22L, LYPD3, BLVRB, SCNN1B, ESCO2, PHF6, ILDR2, STARD10, BCL6, PEPD, CYB561, EFS, EME1, SACK1E, NCAPG, MAPK7, NCAPH, MEF2C, KATNAL1, CPSF3, PLD2, CDCA7, CDC7, PRSS8, LUC7L3, TBC1D1, RRM2B, BTBD2, MDFI, VSIR, HNRNPA1L2, TMEM184A, PAG1, CASZ1, CELSR1, TMEM131L, MT-ND3, KDELR1, UHRF2, GALNT12, MPND, ADARB2, ASPG, RAB25, FOXO4, EPHA1, RBM47, FBXO5, RBBP8, SLC16A3, PEMT, HDAC11, HTR3A, TCTA, GOLGA2, RPAP3, ASPM, LRRC8A, BARD1, ARHGEF9, NUAK2, LSM6, ZNF738, MRFAP1L1, CLPTM1, PSIP1, PORCN, MIX23, RUMY3, CHPF, SMYD3, SCIMP, PPP1R13L, FNDC10, SNCG, MTERF4, CORO2A, ARHGAP23, MARK2, KBTBD8, DEPDC1B, CAPN5, MGAT1, MAPDA, PLEKHA2, CTNNBIP1, SUOX, IQSEC2, VEZT, RPRD1B, OPLAH, STAC3, TFDP1, SCLT1, PCYT2, SLC10A3, TRPM4, PHLDA2, KLHL6, ZNF608, TIPIN, AGPAT3, SREBF1, TM7SF2, MTMR12, DACT2, CDC42EP1, SECTM1, YIPF2, IER5, CCDC69, KEAP1, RXRA, CNP, FZD1, RUSC1, RGS5, TRIOBP, CACFD1, N4BP1, PEDS1, ARHGAP11B, TOLLIP, SEC14L1, BCR, NEIL3, UCHL1, HK2, SKA3, CLDN7, ADAMTSL5, KLHL14, CXCR2, SNX5, SHB, CITED4, POLG2, RNF187, NAP1L2, REEP6, CCL28, HOMER3, EPHB3, TERF2, RILP, RFC4, CDC42EP2, ZBTB26, HSPA1B, MROH6, SLC16A5, SDF4, PCGF6, SACK1G, KLHL23, SNX33, VCPKMT, PRKCSH, TRIM29, IGSF9, TSPAN17, WIPI2, DOCK6, KCTD7, ASRGL1, WDR45B, NFIC, MMP14, ZNF382, PCNA, NCK2, EDARADD, MSI2, GLCCI1, ZNF827, ZSWIM4, IFI27, EFCAB5, MIS12, SLC49A3, MTSS2, LHFPL2, EMD, MCM8, CRYBG2, KLF5, SRPX2, ZPBP2, WDPCP, U2AF1, ERCC6L, PRSS27, HEMGN, PDLIM4, HS6ST1, BPNT1, MAX, FASTKD3, NUCB1, MYO1D, POC5, TMPO, MSH2, KCNMB4, DPY19L2, ZNF75A, MTF2, SLC25A23, MCM3, SUGCT, DYNLT2, CD72, SNRPF, GNA11, POLH, TMEM54, NOL8, EYA2, KRT6C, MAPK3, SPNS2, NOP56, PPP1R3C, SOCS4, OSGIN1, EFR3B, ZNF732, NDC80, KIF13B, NAPRT, NR3C2, ZNF710, SPDL1, SPTSSB, DNASE1L2, TPRG1L, ARHGEF16, RSAD2, ZBTB14, FCGBP, ADAMTSL4, TRIP6, SACK1H, OR2I1, LIN9, MANEAL, TAF11, FFAR2, PARPBP, SLC43A1, LPP, AIM2, LRR1, LRFN3, MT-CO1, SGO1, TSKU, ZNF750, LSM8, GPR75-ASB3, PITPNC1, RNH1, SLC66A2, RHOD, ZC3H8, RBBP4, HDIP1, CDCA5, ZNF324, CYB5R1, ZFAND4, HMGN1, IRX3, WDR76, PSEN2, IQCB1, KCNJ18, CPTP, HMGB1, MGST1, PPHLN1, RCBTB1, SIL1, DOK4, TPD52L1, MCM6, FANCD2, VPS37B, SERPINB11, ATP6AP1, COPS5, EAF2, POP1, CLDN4, MAB21L4, NSD2, POR, SLC1A5, ZFYVE1, PPDPF, KLHL42, POLQ, ATG12, NCCRP1, SLC35B4, ZNF367, IRAK1, TMEM156, FANCA, USP49, TRIP10, CD14, CCNB1, ZNF219, GNB2, CDKN3, RASSF6, GTSE1, RARA, MEX3D, EMILIN2, IRAG2, RMP64, PCDH1, RPH3AL, TBC1D8, NDC1, PLCD3, FAM81A, LMNB1, SLC4A3, GPAA1, PEX14, DEGS2, RRM2, UBE2C, ABLIM2, GCFC2, SRSF10, ESRRA, VWA1, FERRY3, ALDH3B1, FNTA, CLIC3, ZMAT5, DUT, B3GNT8, MTRF1, HASPIN, MTA3, DLG3, CAMSAP3, E2F7, IL20RA, ZBTB42, MSH6, SYNGR2, CDV3, AGRN, PHETA1, PCYOX1L, PLK4, OGDH, APOLD1, TRMT44, CUZD1, KCTD15, TCL1A, LSR, SPRYD3, MUC20, S100A11, TRIP13, ARF1, STAT1, CWC15, CST3, NHSL1, EBF1, NCAPG2, GTF2H2C, TICAM1, CARD14, NDRG1, VEZF1, DHX15, NMU, CAPZA1, PEG10, GFOD2, SASS6, PHLDB3, CD180, PARD6B, PWWP2B, CEP128, EMC10, CRB3, DARS2, STAT3, IP6K1, SS18L2, HR, SPPL3, CISD3, GPR137C, CSTF3, MAP2K3, CHEK1, DBF4, REPS2, CD53, LENG1, ICA1L, NONO, SEMA4B, LRP10, NUP43, NAMPT, GIPC1, ZCCHC9, PCID2, GAA, CHID1, NLK, PVALB, THEM6, LRP5, SESN2, EXOSC8, IL17RC, TIMELESS, NUF2, CADM4, CENPN, RNF34, SLC7A6, ODF2, APOM, GPR157, CBFB, CCR1, PXK, ANP32B, RDM1, TEC, MCM10, CPLANE2, ZNF93, HMCES, CXCL9, SNAP23, DNMT3B, LIG4, FEN1, RAP1B, RAD51AP1, TMEM126B, SERPINF2, DPYD, PWWP2A, COMT, MBOAT7, SAMHD1, GRN, EXOSC7, FBXW9, SLX1B, ZMYND15, SLC37A1, TNIP1, PIP4K2A, PYCARD, FKBP8, XDH, FOXO3, TSPAN6, MTHFD2L, RBM17, VRK1, NDUFAF7, MT-ND2, FUT6, ZKSCAN7, CAPN1, TMEM102, C1QC, SSBP2, RPP30, RARG, TMEM79, MUC1, KIF20A, HDAC5, MCOLN1, CEP135, MTHFD2, PDXK, CENPK, NECTIN1, IL1B, COL6A2, PAK4, RAD54L, AKAP5, MYEOV, SLC8B1, PLCD1, TYROBP, FOXK2, MTERF3, RGS12, DUSP7, HMGB2, LRFN4, SPINT2, ZNF594, FAM174A, PRDM15, SLC43A2, AAMP, GPX1, ESRP2, HMOX1, SKAP2, HJURP, CCNA2, BUB1, ESPN, DEPDC1, WNT5B, SNRNP48, RRBP1, H2AZ2, CEP55, LAD1, KIAA0513, CELSR2, IDH1, PCBP1, MIXL1, AP1S2, ZNF43, EED, CALHM2, MOSPD3, PAICS, ITPKC, CTPS2, ARHGEF10L, TRAF7, GPT2, TBC1D4, KIF24, NKX6-3, METRNL, TSPO, APOL6, STMN1, CNOT2, ADCY9, NOP58, EEF2KMT, RAD18, LLPH, DYRK1B, IER3, XRCC2, ZNF629, KIFC1, CDCA2, GPC1, TP53AIP1, SMIM20, PLA2G4D, WNT4, DNAJB12, MED7, SETDB2, TP73, MAK16, GRINA, KIAA1586, NPFFR1, TEX30, STUB1, RMI2, C15orf40, SIK1, ZBED5, NUP88, MBD4, KDF1, ASGR2, UCK2, YEATS2, AHDC1, CHRAC1, PRPF38A, DHFR, CASP2, ZNG1B, C1orf210, HAUS8, PIP5K1C, GAS6, COXFA4L2, CYP2E1, MFN2, TYMP, FAM111B, REEP4, HBB, RAB36, GMNN, ROR2, ATL1, SLC4A11, BAD, MAST2, ASB13, RAB40B, CD38, BAG2, SPHK1, PHYHD1, RAB40C, TOE1, GEMIN6, PTPN18, INAVA, PLCB3, SWAP70, HSPA1A, F3, TPX2, BSG, CEP78, RAD51B, VSIG2, TTK, HELLS, TFCP2L1, MS4A1, ZNF761, PPFIA3, MICALL1, CLUH, SORBS3, FBXO33, OSBPL2, TECR, FKBP3, SRD5A3, BIRC2, LLGL2, PTK6, MSLN, PCSK9, GTF3C1, PBK, WBP2, BIK, ZNF90, CD151, USP12, GLUL, KRT78, DBN1, KCNQ5, HSPA6, AR, CXCL11, MAGED2, PLEKHN1, RRAD, ZDHHC12, SOX21, LYPLAL1, MAP2K5, LMO2, SLC25A14, HSPB1, SPC24, TAP1, NUP37, SLC9B2, MAD2L1, CTDP1, TGM1, BTBD6, RAI1, PSMC3IP, MME, DNM2, ZKSCAN5, POU2F3, NUP42, SLC45A4, CYP4F22, TSPAN4, PROM2, RIC8B, CTSD, CLSPN, CNFN, DBF4B, RUFY4, HRK, DONSON, PITX1, ATP1A1, SBNO2, HES1, EYA3, RBBP7, RHOV, HS2ST1, CNOT12, EPS8L1, ADRB2, ECI1, CEP152, MT-ATP8, EIF4G1, NBL1, EVI5L, CLIC4, FBXL19, MKI67, SH2D3A, EPHA2, B3GALT5, ITGB3BP, FBXL16, ZSCAN30, FAM3C, SPRY2, ANK3, NIBAN2, ADAM15, FAM184A, KIF18A, POT1, PCLAF, AICDA, KIF2C, NUSAP1, PCP4L1, IFIT3, GCSAM, RABGGTA, TPRG1, PCMTD2, KIF15, FANCI, CDCA3, FAM76B, FOXN1, NGLY1, HDLBP, ERBB2, CES2, AURKA, SKA1, TRMT10A, FAM234A, ZFP64, BAIAP2, TDRKH, NASP, ORMDL1, PLAUR, PHLDA1, MAP7D1, ZNF682, LENG9, PEX10, ZGRF1, GGT6, LBR, TMPRSS2, MTFR2, RHBDD2, OVOL1, PELI3, BARX2, KCNJ12, SSBP1, PRICKLE4, ERI1, CEBPB, NAGS, RASD1, RFXAP, CYFIP1, MAPKAPK3, PLXNA1, ORC1, MT-ND6, PHLDA3, DUOX1, CD22, RGS13, MAPK13, PTPDC1, ALDH1L1, CITED2, MT-ND1, PMS2, ARSD, ARHGEF5, NCS1, GPR108, C4orf46, NSRP1, PPP1R13B, ARHGEF19, TERT, RAB11FIP5, CCAR1, CALB2, RREB1, SLC30A4, UBP1, GTF2F1, SOX15, ZBED1, CEP57, SERPINA1, QSOX1, CEBPA, MT-CYB, BCAR3, NTN1, TMEM51, PARP3, SYCE2, ARHGEF26, TMEM250, CCDC88A, C21orf58, CNOT9, TBXAS1, DUS4L, HERC4, KIF11, ISOC2, LAMA5, FBXW7, PIF1, GBP1, PLEKHM2, GPR160, RFC5, CDC6, HNRNPA3, PPIE, LLGL1, DMC1, H2AZ1, EVPL, HACD4, CNKSR1, TMEM263, FUT2, TNRC18, WDR5B, SCRIB, TMEM132A, CTTN, BICD1, CYSRT1, NOL3, PPP3CB, MT1X, TLE3, CDC45, BDKRB2, C2orf42, CEBPZOS, SYBU, ACKR4, ZC3H12D, LGALS3, IFIH1, SRGAP2C, MT-ND5, PM20D2, CSRNP1, ABR, SRC, RNF223, DSN1, DNAJC10, YIPF3, TMEM109, AURKB, CEBPD, WNT10A, SSH3, PRR11, E2F5, JUP, SH3GL1, SFN, OBI1, LGALS7, STAP2, FAM241A, PUSL1, SEC61A1, SCNN1A, KLHDC8B, ST14, NINJ1, COX15, CENPI, PPIH, CYP4B1, CCNB2, TOM1, PTPRF, ACOX3, FOSL2, ZNF730, NECTIN2, NLRP4, ANP32E, KIF4A, ACADS, ARHGEF37, ASF1B, AFF2, SYTL2, ID1, KCTD5, CKAP5, CEP170B, CCDC122, RUMY1, SLC2A1, FAM133B, MELK, NHSL3, RPA3, SHCBP1, SLC6A16, PTK2, GRTP1, EPM2A, P4HB, AP3D1, SSB, RRAS2, NUGGC, LYRM1, MT-ATP6, CENPE, C2orf68, SLC24A4, SGTA, CBLL1, MRPS31, MACROD1, POLR3G, DHRS3, ITPK1, DEFB4A, DEF8, BSPRY, CDC25A, CHCHD7, NDUFAF6, MOB1A, TTPAL, TEAD3, DNA2, CXCL5, AMZ2, AACS, CARD8, RIN1, PSMA8, SLC25A40, SDK1, GPALPP1, CDIPT, BUB3, INSYN1, DCK, RPS6KB2, DDAH2, EXO1, TBX6, C17orf75, TMEM134, SQSTM1, TLCD4, FBP1, DET1, HMMR, ATF7IP2, JAG1, ETHE1, TTC9, SPAG5, NOD2, ADGRG1, TBC1D9B, E2F1, TRIM59, SERPINA9, RTKN2, PARP11, PRMT2IP, TAS2R14, FBXW5, SLC4A8, FBXO43, ZER1, SMIM5, TMEM120A, MINK1, TSPYL5, ZFP36, SGPP1, ASCC2, GALE, KIF14, E2F8, ADA
